Gene lists read by software from the paper's tables and supplementary files (Rummagene). Names were converted to human gene symbols, whatever the organism studied; row order is not kept.

Genes (27): ADRB2 BMPR1B CASZ1 CCND1 CDKN1C CDKN2A CHD1 COL5A1 CXXC4 DAB2IP DKK1 FOXC1 GPNMB HOXC10 KLF2 MYOD1 PMEPA1 POMT2 RAD51 RAP1GAP RUNX3 SLIT2 SUMF1 TIMP2 TIMP3 VASH1 VGLL4
Column: media-3.xlsx-Table_S7-Supplementary_Table_7_Gene_list_used_for_EZH2_and_PRC2_target_scoring
Caption: samples and 8 normal human lung samples from previous studies (10, 17) (Fig. 1E, **Table S1**)

Genes (19): BARX1 BNC2 CCND1 CDC50B FOXD1 HOXC10 IRX2 IRX3 IRX5 NKX6-1 ONECUT2 PITX2 POU4F1 SFMBT2 SHOX2 SIX6 SKOR1 TAL1 TWIST1
Column: media-3.xlsx-Table_S7-Unnamed_1
Caption: samples and 8 normal human lung samples from previous studies (10, 17) (Fig. 1E, **Table S1**)

Paper: PMC9949038
